Paper: PMC10766485
Gene lists read by software from the paper's tables and supplementary files (Rummagene). Names were converted to human gene symbols, whatever the organism studied; row order is not kept.

Column: ab-23-0028.nxml-Table_1-Gene
Genes (10): CCL5, CXCL6, CXCL8, GAPDH, IFIT3, IL6, IRF3, TLR2, TLR4, TOLLIP

Column: ab-23-0028.nxml-Table_4-Item
Genes (5): IFIT3, IRF3, TLR2, TLR4, TOLLIP
